Gene lists read by software from the paper's tables and supplementary files (Rummagene). Names were converted to human gene symbols, whatever the organism studied; row order is not kept.

Genes (6): EGR1, ERCC4, GADD45A, PPP1R15A, SMUG1, XRCC4
Column: v1.xml-Table_1-Gene_symbo_1

Paper: PMC3259276
